Source: Rummagene, which extracts columns of genes from supplementary tables. Genes are given as human symbols even where the study used another organism, and not in the table's order.

Genes (5): BCR PER1 PRY ADA2 PPP1R14B
Column: sj-pdf-1-erx-10.1177_0193841X221085352.pdf-0-Unnamed_1

Paper: PMC9152627
